Gene lists read by software from the paper's tables and supplementary files (Rummagene). Names were converted to human gene symbols, whatever the organism studied; row order is not kept.

Genes (38): MAGI2 VWC2 PLD5 SORCS3 TAOK2 TMEM132C HOXB8 MSC INSM1 TTBK1 ERN2 ASCL2 QRFPR UNCX TRIM58 OTX1 FAIM2 DAB1 SEMA4A BHLHE23 GLI2 KCNJ8 TBX15 BARHL2 HS3ST1 OLIG2 GALR3 WRAP73 GALR1 CDO1 COL23A1 CNTNAP5 APCDD1L LHX4 SLC12A8 MARCHF11 FBLL1 POU3F3
Column: mmc2.xlsx-Tabelle1-Gene_symbol

Genes (15): EGFR TP53 KIT MET ALK BRCA2 KRAS ROS1 PDGFRA NRAS APC BRAF ERBB2 RET BRCA1
Column: mmc3.xlsx-Tabelle1-Gene

Paper: PMC8605355
